Paper: PMC3266860
Source: Rummagene, which extracts columns of genes from supplementary tables. Genes are given as human symbols even where the study used another organism, and not in the table's order.

Column: btt-6-001.nxml--K_pneumoniae
Caption: antimicrobial panel of ceftriaxone (P < 0.017) and cefotaxime (P < 0.003) with OmpK36 (**Table 1**)  Third-generation cephalosporins pattern and presence of OmpK in Klebsiella pneumoniae producing extended-spectrum beta-lactamaseK1K2K3K4K5K6K7K8K9K10K11K12K13K14K15K16K17K18K19K20K21K22
Genes (14): KRT19, KRT7, KRT14, KRT15, KRT5, KRT9, KRT1, KRT16, KRT4, KRT20, KRT3, KRT10, KRT18, KRT17
